Gene lists read by software from the paper's tables and supplementary files (Rummagene). Names were converted to human gene symbols, whatever the organism studied; row order is not kept.

Genes (8): HSD17B10, ADAR, METTL1, NAT10, TRMT112, ELP1, PUS7, TRMT61A
Column: biomedicines-10-01886.nxml--Name
Caption: PUS7, TRM112, TRM6, and TRMT61A, which are known RNA modifying enzymes regulating gene expression (**Table 3**)  RNA-modifying enzymes found in our GBM- and CSC-sEVsADAR1ELP1FBRLHCD2METTL1NAT10PUS7TRM112TRM6TRMT61A

Paper: PMC9405730
